Gene lists read by software from the paper's tables and supplementary files (Rummagene). Names were converted to human gene symbols, whatever the organism studied; row order is not kept.

Genes (83): ALX3 ARID5A ATF2 ATF6 BATF BCL6B CTCF CUX1 DBP DLX4 E2F1 E2F4 E2F6 ELF2 ELF3 EMX2 ESRRA ESX1 FOXA2 FOXJ2 FOXM1 FOXN2 FOXO1 GBX1 GSC GTF2I HAND1 HLX HMBOX1 HMGA1 HOXA3 HOXA4 HOXA6 HOXA7 HOXB3 HOXB4 HOXB7 HOXC4 HOXC5 HOXC6 HSF1 IRF3 IRF4 IRF6 IRX6 KLF12 KLF4 KLF5 LBX2 LHX1 LHX2 MAF MAX MXI1 MYF6 MZF1 NFIC NKX2-5 NKX2-8 NR2C2 NR3C1 PBX3 PKNOX2 PPARG RFX5 SETDB1 SMAD1 SMAD3 SMAD4 SMAD5 SMARCC2 SOX17 SP1 SP2 SP3 STAT3 TCF12 TCF3 TEAD2 TFAP2A TFCP2 THAP1 ZIC1
Column: pone.0216475.s004.csv--TF_x
Caption: Table 3 (the whole list of pairs for each tissue can be found in **S2 Table**)  Lists of significant and specific TF cooperations per tissue.(CSV)  Click here for additional data file

Genes (80): E2F4 ELF2 FOXM1 FOXN2 GSC HAND1 HLX HMBOX1 HMGA1 HMX2 HOXA3 HOXA4 HOXA5 HOXA6 HOXA7 HOXB13 HOXB3 HOXB4 HOXB7 HOXB9 HOXC10 HOXC11 HOXC5 HOXC6 HOXD1 HOXD3 HSF1 IRX6 KLF12 KLF4 KLF5 LHX2 LHX6 LHX9 MAF MEOX1 MXI1 MYF6 NFE2L1 NFIC NKX2-5 NKX6-3 NR2C2 NR3C1 PHOX2A PKNOX2 PPARG RFX5 SETDB1 SHOX2 SMAD1 SMAD3 SMAD4 SMAD5 SMARCC1 SMARCC2 SOX17 SOX18 SOX5 SP1 SP2 SP3 STAT3 TBX5 TCF12 TCF3 TCF4 TEAD2 TEAD3 TFAP2A TFCP2 TGIF2 THAP1 TTF1 VSX1 ZBTB7A ZEB1 ZIC1 ZIC2 ZIC3
Column: pone.0216475.s004.csv--TF_y
Caption: Table 3 (the whole list of pairs for each tissue can be found in **S2 Table**)  Lists of significant and specific TF cooperations per tissue.(CSV)  Click here for additional data file

Genes (88): ACVRL1 ADGRE1 AGER AIRE ANKRD66 AQP5 B3GNT4 BPIFA1 BPIFB1 C16orf89 CALCRL CCNO CDHR3 CEMIP2 CLDN18 CLDN5 COL13A1 CROCC2 CSF2 CXCL17 CYP2B6 CYP2F1 CYP4B1 CYP4X1 DCDC2B DYNLT4 EDN1 EPAS1 FAM162B FOXF1 FOXF2 GABRP GAS2L2 GJA5 GNAT3 GPR31 GPRC5A GRAMD2A HTRA4 KPNA7 KRT15 KRT5 KRT7 KRT78 KRT80 LAMP3 LDLRAD1 LHFPL1 LRTM1 LYVE1 MAB21L4 MARCO MATN4 MCIDAS N4BP3 NDNF NKX2-1 NME9 NOX5 P2RX1 PODNL1 RAMP3 RIPPLY3 RP1 RSPH4A RTKN2 S100A12 S100A9 SCEL SCGB1A1 SCGB2A2 SCGB3A2 SEC14L3 SFTPA1 SFTPB SFTPC SFTPD SLC34A2 SLC6A2 SMAD6 SYT15 TBX4 TCF21 THBD TMCC3 TOR4A TTC34 VTCN1
Column: pone.0216475.s003.csv--Lung
Caption: of the TSGs is given in Table 2 (for a list of TSGs see **S1 Table**)  Lists of tissue-specific genes.(CSV)  Click here for additional data file

Genes (114): A1BG ABCB11 ABCB4 ADH4 ADH6 AFM AHSG AKR1D1 AMBP ANGPTL3 APCS APOA2 APOA5 APOC2 APOC4 APOF APOH AQP8 AQP9 ARG1 ASGR1 ASPG BHMT BHMT2 C8A C8B C8G CA5A CHIA CHRD CLEC1B COLEC10 CPB2 CPN1 CPN2 CRP CYP1A2 CYP2C19 CYP2E1 CYP3A5 CYP7A1 CYP8B1 DPYS F11 F12 F13B F2 F9 FETUB FGA FGB FGG FMO1 FTCD GC GCGR GDF2 GLDC GYS2 HABP2 HAMP HAO1 HGD HPD HPX HRG HSD17B6 IGFALS IGFBP1 INHBC INHBE ITIH1 ITIH2 ITIH3 KLKB1 KNG1 LEAP2 LECT2 LIPC LRG1 MASP2 MAT1A MBL2 OIT3 PAH PGLYRP2 PLG PON1 PROC SAA1 SERPINA1 SERPINA10 SERPINA11 SERPINA6 SERPINA7 SERPINC1 SERPIND1 SERPINF2 SLC10A1 SLC17A2 SLC17A4 SLC22A7 SLC25A47 SLC2A2 SPP2 SULT2A1 TAT TDO2 TF TFR2 TMPRSS6 TMT1B TTR VTN
Column: pone.0216475.s003.csv--Liver
Caption: of the TSGs is given in Table 2 (for a list of TSGs see **S1 Table**)  Lists of tissue-specific genes.(CSV)  Click here for additional data file

Genes (138): AGXT AK4 ALX1 AMN AQP2 AQP6 ARHGEF16 ATP6V0A4 ATP6V0D2 ATP6V1B1 ATP6V1G3 AVPR2 BHLHE23 BSND CALB1 CASR CDH16 CDKL1 CLDN16 CLDN19 CLDN2 CLDN8 CNDP1 CUBN CWH43 CYP24A1 DNASE1 DPEP1 DPPA3 ELF5 EMX2 ENPEP ERICH4 FAM151A FOLR1 FOXI1 FXYD2 GDF15 GGACT GLIS1 GPNMB GPX3 GRP HAPLN3 HMX2 HOXB7 HOXD3 HOXD4 HTR3C HYKK INSRR KCNJ1 KCNJ15 KCNJ16 KIF12 KL KLHDC7A KLK1 KLK15 LARGE2 LDHD LHX1 LMX1B LRP2 MCCD1 MUC15 NHERF4 NOX4 NPHS1 NPHS2 PAPLN PAX2 PAX8 PDZK1 PDZK1IP1 PHLDA2 PKHD1 PRODH2 PRR35 PTER PTGER1 PTH1R PTPRQ RDH12 RGL3 RHCG RIPOR3 RIPPLY1 SCNN1G SCUBE3 SDSL SHISAL2A SIM1 SLC10A2 SLC12A1 SLC12A3 SLC13A1 SLC13A2 SLC13A3 SLC14A2 SLC16A4 SLC22A10 SLC22A2 SLC22A6 SLC22A8 SLC23A3 SLC25A45 SLC26A1 SLC28A1 SLC2A11 SLC34A1 SLC34A3 SLC47A2 SLC4A9 SLC5A10 SLC5A12 SLC5A2 SLC67A1 SLC6A18 SLC6A19 SLC7A9 SLC9A3 SLC9A4 SMIM10 SSTR5 STRA6 TINAG TLDC2 TMC1 TMEM174 TMEM207 TMEM213 TMEM252 TMEM72 TMIGD1 TRPM5 UMOD XPNPEP2
Column: pone.0216475.s003.csv--Kidney
Caption: of the TSGs is given in Table 2 (for a list of TSGs see **S1 Table**)  Lists of tissue-specific genes.(CSV)  Click here for additional data file

Genes (46): ACTC1 ANKRD1 ASB18 ATP4B CASQ2 CSDC2 EDA2R FGF16 FHL2 GJA3 HAND2 HRC HSPB3 HSPB7 IRX4 KCNE1 KCNJ5 LRRC10 MLIP MYBPC3 MYH7B MYL2 MYL3 MYL7 MYLK3 MYOZ2 NKX2-5 NPPA NPPB OPN4 PDE3A PKP2 PLN PNMT POPDC2 RYR2 SCN5A SERPINB2 TBX20 TECRL TNNI3 TNNI3K TNNT2 TRIM55 UTS2R ZAR1
Column: pone.0216475.s003.csv--Heart
Caption: of the TSGs is given in Table 2 (for a list of TSGs see **S1 Table**)  Lists of tissue-specific genes.(CSV)  Click here for additional data file

Genes (113): AICDA ALAS2 ALOX12B APBB1IP ARHGAP15 ARL5C BCL2A1 BLK BTLA C10orf105 CALHM6 CCL2 CCR7 CD2 CD209 CD244 CD247 CD300LB CD3D CD3E CD3G CD48 CD5 CD6 CD69 CD79A CD79B CD8A CD8B CHI3L2 CLEC12A CLEC4F CLEC9A CRTAM CXCL13 CXCR4 CXCR5 CYP1B1 DSC1 EAF2 EOMES FCER2 FCMR FCRL1 FCRL3 FCRL6 FCRLA GAPT GDPD2 GPR171 GPR174 GPR82 HBB ICOS IKZF1 IKZF3 IL18 IL21R IL24 ITGAD JCHAIN KAZALD1 KEL KIR3DL1 KIRREL2 KLRC1 KLRD1 KLRF1 KLRF2 LCK LGALS12 LPXN MILR1 MS4A1 MS4A7 MSC MZB1 P2RY10 P2RY13 PARVG PAX5 PDCD1LG2 PF4 POU2AF1 PRG3 PTPRC RGS13 RGS18 RHOH RUFY4 SAMSN1 SIGLEC1 SLAMF7 SLAMF9 SPIC SYCP2L SYK TARM1 TARP TIFA TLR10 TLX1 TMEM156 TNFRSF9 TNIP3 TRAT1 TUBB1 UBD VCAM1 WDFY4 XCL1 ZAP70 ZP3
Column: pone.0216475.s003.csv--Spleen
Caption: of the TSGs is given in Table 2 (for a list of TSGs see **S1 Table**)  Lists of tissue-specific genes.(CSV)  Click here for additional data file

Genes (137): A4GNT ACTG2 ADAMDEC1 ADGRG7 AGR2 AGR3 APOL3 ARL14 ARR3 ATOH1 B3GALT5 B3GNT3 B3GNT7 B4GALNT3 BCL2L15 BEST2 BEST4 BPI BTNL2 CA1 CA7 CARD14 CCL11 CDH17 CDH26 CFTR CHP2 CHST4 CIST1 CLCA1 CLCA4 CNN1 CSTA DHRS9 ERN2 EVX1 FABP2 FAM3B FAM3D FFAR4 FLNA FOXA3 FUT2 FUT6 FXYD3 GAL GAL3ST2 GALNT5 GCG GJB3 GP2 GPA33 GPX2 GSDMC GUCA2A GUCA2B GUCY2C GZMA GZMB HEPACAM2 HOXA13 HOXB13 HOXB9 HOXD11 HOXD12 HOXD13 IHH IL22RA1 INSL5 KCNV2 KLF5 KREMEN2 KRT19 KRT8 LGALS3 LGALS4 LRRC31 LYPD8 MACC1 MISP MLPH MS4A18 MSMB MST1R MUC13 MYH11 MYO1A MYO7B NLRP6 NXPE2 OLFM4 OTOP2 PI3 PIGR PKP1 PLA2G10 PLA2G2A PLA2G3 PPP1R14D PPY PRPH PYY REG4 REP15 RGS16 RGS21 RHBDL2 RNF186 SCGN SFN SLC12A8 SLC26A3 SLC28A3 SLC44A4 SLURP1 SPDEF SPINK1 SPINK4 SPINK7 ST6GALNAC1 SULT2B1 TAGLN TCN1 TFF2 TFF3 TMEM253 TMEM54 TMEM92 TMPRSS2 TMPRSS4 TRIM15 TRIM40 TRPA1 TSPAN1 UGT2B10 VIL1 WFDC2
Column: pone.0216475.s003.csv--Colon
Caption: of the TSGs is given in Table 2 (for a list of TSGs see **S1 Table**)  Lists of tissue-specific genes.(CSV)  Click here for additional data file

Genes (170): ACTG2 ADAMDEC1 ADGRG7 AGR2 AGR3 AMN ANKRD40 ART1 ATP10B ATP2A3 AURKA BCL11A BCL2L15 BCO1 BMP2 BMP3 BPI BTNL2 C1orf116 C3orf52 CARD14 CCK CCL11 CCL25 CCNA2 CD177 CDC25A CDC25B CDCA7 CDHR2 CDK1 CDX2 CEP135 CEP72 CLCA1 CLCA4 CLRN3 CORO2A CYP4F8 DAPP1 DIAPH3 DPEP1 DQX1 EDIL3 EDN3 EHF ENPP3 EPHB3 EPS8L3 ERN2 EXOC3L4 FA2H FABP2 FBXO5 FCGBP FUT2 GALNT5 GAS2L3 GBP4 GCNT4 GIMD1 GINS2 GIP GLP1R GPA33 GPR155 GPX2 GRIN1 GSDMC GUCA2A GUCA2B GUCY2C GZMA GZMB HELLS HEPH HHLA2 HKDC1 HTR4 ICOS IRF8 ISG20 ITPR3 JAML KIAA1755 KIFC1 KRT20 LAD1 LCT LGALS2 LIN9 LY75 LYPD8 MCM3 MGAT3 MIS18BP1 MISP MMP1 MND1 MNX1 MS4A18 MUC13 MYB MYO1A MYO7B MZB1 NCAPG NLRP6 OIP5 OLFM4 OTOP3 P2RX7 PLA2G2A PLA2G2C PLA2G4F PLB1 PLCB3 PLD4 PLK1 PNLIPRP2 POF1B PRKG2 PSD4 PTPN7 RAB27B RAD54L RBP2 REG3G REG4 RHBDL2 RHOH RUNX3 SARM1 SCML4 SEMA4A SERHL2 SI SIDT1 SLC28A2 SLC44A4 SLC5A4 SLC6A14 SLITRK6 SMIM24 SPDEF SPINK1 SPINK4 SST SYCE2 SYNE4 TENT5C TFF2 TFF3 TIGIT TM4SF20 TMC5 TMEM253 TMEM54 TMPRSS2 TMPRSS4 TRIM31 TRIM36 TRIM40 TTC22 UGT8 USH1C VIL1 VIP WDR75 ZNF180
Column: pone.0216475.s003.csv--Duodenum
Caption: of the TSGs is given in Table 2 (for a list of TSGs see **S1 Table**)  Lists of tissue-specific genes.(CSV)  Click here for additional data file

Genes (31): ACACA ADAMTS4 ADGRA2 ADIG APOL6 APOLD1 C2CD2 CACNA1A COLQ DMRT2 FCGR2C FGF2 HOXA6 HOXA9 HOXC6 JAG1 LEP LGALS12 LHCGR LIPE MDFI PLIN1 RBP7 SEMA3A SFRP5 TECTB TEX35 TGM3 TRARG1 WNT16 WTIP
Column: pone.0216475.s003.csv--Adipose
Caption: of the TSGs is given in Table 2 (for a list of TSGs see **S1 Table**)  Lists of tissue-specific genes.(CSV)  Click here for additional data file

Genes (206): ABRA ACACB ACTC1 ACTN2 ACTN3 ADO ADPRHL1 AKAP6 ALPK2 AMPD1 ANK1 ANKRD1 ANKRD2 ANKRD23 ANO5 APOBEC2 ARPP21 ASB12 ASB16 ASB18 ASB5 ATP1A2 ATP1B4 ATP2A1 BEST3 C10orf71 C19orf47 CA14 CACNA1S CACNG1 CACNG6 CALML6 CAMK2A CAND2 CAPN3 CASQ1 CASQ2 CAV3 CAVIN4 CCDC190 CDNF CHRNA1 CHRNB1 CKM CLCN1 CMYA5 COX6A2 CSRP3 CTXN3 CYCS DHRS7C DUSP26 DUSP29 EDA2R ENO3 FBP2 FBXO40 FHL3 FHOD3 FILIP1 FLNC FRZB GADL1 GPR157 GYS1 HHATL HMCN2 HRC HSPB7 IGFN1 IRX5 ITGB1BP2 JPH1 JPH2 JSRP1 KBTBD12 KCNA7 KCNJ11 KCNJ12 KERA KLHL23 KLHL33 KLHL34 KLHL38 KLHL40 KLHL41 KPNA3 LDB3 LINGO1 LMOD2 LMOD3 LRRC2 LRRC30 LRRC39 MAMSTR MB MCHR1 MLIP MN1 MSTN MYADML2 MYBPC1 MYBPC2 MYF6 MYH1 MYH2 MYH7 MYL1 MYL11 MYL2 MYL3 MYL6B MYLK2 MYO18B MYOD1 MYOG MYOM2 MYOM3 MYOT MYOZ1 MYOZ2 MYOZ3 MYPN NEB NEURL2 NKAIN1 NMRK2 NRAP NT5C1A PDE4C PEBP4 PERM1 PGAM2 PGPEP1L PHKG1 PITX3 PLN POPDC1 POPDC2 PPM1J PPP1R1A PPP1R27 PPP1R3A PRCD PROB1 PRR32 PSKH1 PYGM PYGO1 RAPSN RBFOX1 RBM20 RET RPL3L RRAD RTN2 RYR1 SBK2 SCN4A SCN4B SGCA SGCG SLC16A3 SLC8A3 SMCO1 SMPX SMTNL1 SMTNL2 SMYD1 SRL SRPK3 STAC3 SVIL SYNPO2L SYPL2 TBX15 TCAP TECRL TMEM182 TMEM52 TMOD4 TNNC1 TNNC2 TNNI1 TNNI2 TNNT1 TNNT3 TP63 TRDN TRIM54 TRIM55 TRIM63 TRIM7 TRIM72 TSPAN17 TTN TXLNB UCP3 UNC45B VGLL2 VTCN1 WFIKKN2 XIRP1 XIRP2 YIPF7 ZIC1
Column: pone.0216475.s003.csv--Muscle
Caption: of the TSGs is given in Table 2 (for a list of TSGs see **S1 Table**)  Lists of tissue-specific genes.(CSV)  Click here for additional data file

Genes (1243): AANAT AARD ABCA13 ABCC11 ABCC12 ABHD16B ACAN ACOT7 ACP7 ACR ACRBP ACRV1 ACSBG2 ACTL10 ACTL7A ACTL7B ACTL8 ACTL9 ACTRT1 ACTRT2 ACTRT3 ADAD1 ADAD2 ADAM11 ADAM18 ADAM2 ADAM21 ADAM32 ADCY10 ADGB ADGRA1 ADGRD2 ADGRF3 ADIG ADRA1D AFAP1 AGBL3 AGBL5 AK7 AK8 AK9 AKAP12 AKAP14 AKAP3 AKAP4 AKR1E2 ALDH1A2 ALLC ALX3 ANGEL1 ANHX ANKAR ANKEF1 ANKFN1 ANKMY1 ANKRD53 ANKRD55 ANKRD60 ANKRD61 ANO1 APOBEC4 ARHGAP33 ARHGAP36 ARHGEF39 ARID3C ARMC12 ARMC2 ARMC3 ARRDC5 ARTN ASAP1 ASB17 ASF1B ASXL3 ATF7IP2 ATP10A ATP1A4 ATP6V1E2 AURKA AVIL AXDND1 AZIN2 AZU1 B4GALNT2 B4GALT7 B9D1 BANF2 BARHL2 BBOF1 BCL2L14 BEND4 BEST1 BIRC5 BNC1 BOLL BPIFA3 BPIFB2 BPIFB3 BPIFB6 BPIFC BRAF BRDT BSPRY BTBD16 BTBD17 BTBD18 BTG4 BUB1 BUB1B C10orf90 C11orf16 C11orf42 C12orf56 C12orf60 C14orf39 C16orf46 C18orf63 C19orf67 C19orf81 C1QL4 C1orf94 C20orf141 C20orf96 C2orf78 C9orf50 CA6 CA9 CABS1 CABYR CAGE1 CALR3 CAPN11 CAPN13 CAPZA3 CATIP CATSPER3 CATSPER4 CATSPERE CATSPERG CATSPERT CBLN3 CBX2 CBY2 CBY3 CCBE1 CCDC110 CCDC116 CCDC122 CCDC136 CCDC146 CCDC150 CCDC154 CCDC157 CCDC158 CCDC159 CCDC166 CCDC171 CCDC172 CCDC178 CCDC181 CCDC182 CCDC183 CCDC185 CCDC187 CCDC197 CCDC24 CCDC27 CCDC33 CCDC34 CCDC38 CCDC39 CCDC40 CCDC42 CCDC54 CCDC60 CCDC62 CCDC63 CCDC7 CCDC70 CCDC73 CCDC81 CCDC83 CCDC87 CCDC89 CCER1 CCHCR1 CCIN CCN4 CCNA1 CCNB2 CCT6B CCT8L2 CD164L2 CD28 CDC14A CDC20 CDC20B CDC25A CDC25C CDCA3 CDCA5 CDHR4 CDK5RAP2 CDKL3 CDKL4 CDKN2A CDKN3 CDR2 CDRT4 CDSN CELSR3 CENPT CEP41 CEP55 CEP63 CEP72 CERS3 CES5A CETN1 CFAP100 CFAP144 CFAP157 CFAP161 CFAP184 CFAP206 CFAP20DC CFAP210 CFAP221 CFAP251 CFAP263 CFAP276 CFAP43 CFAP45 CFAP52 CFAP53 CFAP57 CFAP58 CFAP61 CFAP65 CFAP77 CFAP91 CFAP92 CFAP97D1 CHAF1B CHD5 CHRNA2 CHRNA3 CHRNA6 CHST6 CHTF18 CIB3 CIB4 CIBAR2 CIDEC CILP2 CIMAP1A CIMAP1C CIMAP1D CIMAP2 CIMIP2A CIMIP4 CIT CKLF CLCA2 CLDN34 CLDN9 CLDND2 CLEC12B CLEC3A CLGN CLMN CLPB CLXN CMTM2 CNBD2 CNGA3 CNGA4 CNGB1 CNGB3 CNTD1 COIL COL11A2 COL22A1 COL28A1 COL2A1 COL9A3 COMP COX6B2 CPA5 CPLX4 CPVL CRB1 CREM CRISP2 CRNN CRYBB2 CRYGN CRYGS CST11 CST8 CSTL1 CT47B1 CTCFL CTRB1 CTXN2 CYLC1 CYP17A1 DAW1 DAZL DBF4 DBF4B DCDC1 DCDC2C DCST1 DCST2 DDI1 DDX25 DDX4 DDX43 DDX53 DDX59 DEFB119 DEFB123 DEPDC1B DEUP1 DGKH DKKL1 DLL3 DLX4 DMC1 DMRT1 DMRT3 DMRTA2 DMRTB1 DMRTC2 DNAAF1 DNAAF11 DNAAF3 DNAAF8 DNAH1 DNAH10 DNAH17 DNAH2 DNAH3 DNAH7 DNAH8 DNAI1 DNAI2 DNAI3 DNAI4 DNAJB13 DNAJB7 DNAJB8 DNAJC5B DNAJC5G DNALI1 DNASE1L2 DNHD1 DOT1L DPY19L2 DRC1 DRC10 DRC2 DRC3 DRC7 DRC9 DTHD1 DTL DUSP21 DYDC1 DYDC2 DYNLT2 DYRK3 DYRK4 E2F7 EDARADD EFCAB12 EFCAB3 EFCAB5 EFCAB6 EFCAB9 EFHB EFHC1 ELOVL2 ELSPBP1 ENKUR ENTHD1 EPHA10 EPO EPOP EPPIN EQTN ERICH2 ERICH6 ESPL1 ESPN ESX1 EXD1 FABP12 FAM124B FAM161A FAM170A FAM170B FAM178B FAM181A FAM186A FAM186B FAM187B FAM194C FAM209A FAM216A FAM221B FAM227A FAM228A FAM229A FAM229B FAM81B FANCD2 FANCD2OS FANCI FANK1 FATE1 FBLL1 FBXL13 FBXO15 FBXO24 FBXO39 FBXO43 FCAMR FER1L5 FHAD1 FHL5 FKBP6 FLACC1 FMR1NB FNDC11 FNDC8 FOSL1 FOXD4L1 FOXE1 FOXH1 FOXI3 FOXM1 FRMPD2 FSCB FSCN2 FSCN3 FSHR FSIP1 FSIP2 FTMT GALNT8 GALNTL5 GAPDHS GARIN1A GARIN1B GARIN2 GARIN3 GARIN4 GARIN5A GEMIN4 GFI1B GGN GHRL GIPR GJA8 GJA9 GJB4 GJB5 GK2 GLB1L GLIPR1L1 GLIPR1L2 GLT6D1 GML GMNC GNGT1 GOT1L1 GPAT2 GPC2 GPHA2 GPR135 GPR161 GPR18 GPR87 GRHL3 GRIN2B GRIN3B GRIP1 GRK4 GRXCR1 GSG1 GSTA5 GSTM3 GSTO2 GSTT4 GTF2A1L GTSE1 GTSF1 GTSF1L H1-1 H1-8 H2BC1 H2BC15 H2BC21 H3-5 HASPIN HAUS4 HCN3 HCRTR2 HDGFL1 HEATR4 HEATR9 HEMGN HFM1 HHIPL2 HMGB4 HORMAD1 HORMAD2 HOXC13 HROB HS3ST5 HSD11B1L HSD17B1 HSD17B3 HSF2BP HSF5 HSPA1L HSPA4L HSPB9 HTR7 HYDIN ICA1L IFT140 IFT52 IGF2BP1 IGSF1 IHO1 IL12A IL17F IL21 IL22 IL4I1 INSL3 INSL6 IPO4 IQCF1 IQCF2 IQCF3 IQCF5 IQCF6 IQCH IQCK IQCN IQUB IRGC ISYNA1 ITLN2 IVL IZUMO1 IZUMO3 IZUMO4 JHY KASH5 KATNAL2 KCNE2 KCNG1 KCNG3 KCNH6 KCNJ14 KCNK16 KCNU1 KCTD19 KDM5B KIAA1958 KIF15 KIF17 KIF24 KIF27 KIF2B KIF2C KIF9 KIZ KLC3 KLHDC9 KLHL1 KLHL10 KNSTRN KPNA2 KRT12 KRT14 KRT33A KRT4 KRT81 KRT85 KRT86 LACTBL1 LARP1B LCA5 LCA5L LDHC LELP1 LEMD1 LHFPL7 LHX9 LIN28B LIN37 LIN7A LIPE LIPI LIPJ LKAAEAR1 LMAN1L LMNB2 LMNTD1 LMNTD2 LPIN1 LPO LRGUK LRP2BP LRRC10B LRRC18 LRRC23 LRRC27 LRRC36 LRRC3C LRRC43 LRRC46 LRRC52 LRRC56 LRRC63 LRRC69 LRRC71 LRRC73 LRRC74A LRRC8B LRRC9 LRRD1 LRRIQ1 LRRIQ3 LRRIQ4 LY6G5C LY6G6C LY6K LYAR LYPD4 LYZL1 LYZL4 LYZL6 M1AP MAEL MAGEA10 MAGEA11 MAGEB18 MAGEB4 MAJIN MAK MAP1S MARCHF10 MARCHF11 MATCAP1 MATCAP2 MATN1 MATN4 MBD3L1 MC1R MCMDC2 MDGA1 MEA1 MED12L MEI1 MEIG1 MEIOB MEIOC MFAP3L MFSD6L MGAT4C MGAT4D MIS18A MKRN1 MLANA MMEL1 MMP13 MND1 MOGAT2 MOK MORN1 MORN2 MORN3 MORN5 MOV10L1 MPC1L MPIG6B MRGPRX2 MROH2A MROH2B MROH8 MROH9 MS4A13 MS4A14 MS4A5 MSH4 MSI1 MSTO1 MTHFD1L MTNR1A MYCBPAP MYL10 MYO15A MYO3A MYO3B NAA11 NANOS3 NASP NCCRP1 NCKIPSD NEK10 NEK2 NKAPL NKX3-1 NLRP5 NLRP8 NMBR NME8 NOXO1 NOXRED1 NR0B1 NR6A1 NSD2 NSUN7 NT5C1B NTMT1 NTRK1 NUDT11 NUP42 NUP50 NUTM1 NXF3 NXT1 OAZ3 ODAD1 ODAD2 ODAD3 ODAD4 ODF1 ODF2 ODF4 OPRK1 OPRL1 OR2D2 OR2D3 OR52E5 OR6Q1 ORC1 OTOL1 OTUB2 OTUD6A OXT P2RX3 PACRG PACRGL PADI2 PADI6 PAGE4 PASK PAX3 PAX9 PBK PBX4 PCDHB1 PCSK4 PDCL2 PDE10A PDE6A PDE6B PDE6G PDHA2 PDILT PDZD9 PFN3 PFN4 PGBDF PGLYRP3 PHF7 PHKG2 PIH1D2 PIWIL1 PIWIL2 PIWIL3 PIWIL4 PLA2G4D PLA2G4E PLAAT5 PLAC1 PLCZ1 PLD6 PLEKHG4 PLSCR1 PMEL PMFBP1 POC1A POLB POLN POM121L2 PP2D1 PPIL6 PPM1E PPP1R42 PRAME PRC1 PRM1 PRM2 PRM3 PRND PROCA1 PROK2 PROKR2 PRPS1L1 PRR19 PRR22 PRR30 PRSS16 PRSS21 PRSS37 PRSS38 PRSS54 PRSS55 PRSS58 PSCA PSMA8 PSMB11 PTH2 PTK6 PTPN20 PTTG1 QRFP QRICH2 RAB3IL1 RABEPK RAD18 RAD51AP2 RADIL RAET1G RAG1 RASSF8 RBM44 RBM46 RBMX RBP7 RCVRN REDIC1 REEP2 REEP6 REG3G REN REXO5 RFESD RFX2 RFX3 RFX4 RFX6 RFX8 RGS22 RGSL1 RIBC2 RIIAD1 RLIM RNF138 RNF151 RNF17 RNF32 RNF6 ROBO3 ROPN1 ROPN1L RPE65 RPGRIP1 RPL10L RPL39 RRP1B RSPH1 RSPH10B RSPH14 RSPH6A RSPH9 RTP1 SACK1A SALL4 SAMD13 SAMD15 SAMD4A SAXO1 SAXO4 SAXO5 SAYSD1 SBSN SCART1 SCP2D1 SDK1 SEL1L2 SELENOV SEPTIN10 SEPTIN12 SEPTIN14 SEPTIN4 SERF1A SGF29 SGSM2 SH2D4B SH2D5 SHCBP1L SHISAL2B SHOC1 SIGLECL1 SIMC1 SIRPD SKA3 SKOR2 SLC1A7 SLC22A11 SLC22A13 SLC22A14 SLC24A1 SLC25A31 SLC26A5 SLC26A8 SLC36A2 SLC36A3 SLC52A3 SLC6A16 SLC6A5 SLC9B1 SLC9C1 SLC9C2 SLCO5A1 SLCO6A1 SLFNL1 SLX4 SMC1B SMCO2 SMCP SMIM23 SOCS7 SOFU1 SORCS3 SOX30 SOX5 SPA17 SPACA1 SPACA4 SPACA5 SPACA9 SPAG1 SPAG11B SPAG17 SPAG4 SPAG5 SPAG6 SPAM1 SPATA1 SPATA16 SPATA18 SPATA19 SPATA20 SPATA22 SPATA24 SPATA25 SPATA3 SPATA31F3 SPATA31H1 SPATA4 SPATA45 SPATA46 SPATA6 SPATA6L SPATA7 SPATA9 SPATC1 SPATC1L SPDL1 SPDYA SPDYC SPEF1 SPEF2 SPEM1 SPESP1 SPHKAP SPIN2B SPINK2 SPMAP2 SPMIP10 SPMIP4 SPMIP6 SPMIP7 SPMIP8 SPMIP9 SPO11 SPOCD1 SPPL2B SPPL2C SPRED3 SPZ1 SRMS SRPK1 SRSF12 SSMEM1 SSX5 STAG3 STAR STARD6 STAT4 STK31 STK33 STK36 STKLD1 STOX2 STPG1 STRC SULT1C3 SUN3 SUN5 SUV39H2 SYCE1 SYCE1L SYCE2 SYCE3 SYCP1 SYCP2 SYNGR4 SYT9 TAF7L TAS1R1 TAS2R40 TBATA TBC1D21 TBX6 TBXT TCL1A TCP11 TCP11X2 TDRD1 TDRD5 TDRD6 TDRD9 TDRP TECTA TEDDM1 TEKT1 TEKT2 TEKT3 TEKT4 TEKT5 TEKTIP1 TEKTL1 TENT5C TENT5D TERB1 TERB2 TEX101 TEX11 TEX14 TEX15 TEX26 TEX29 TEX30 TEX35 TEX36 TEX38 TEX44 TEX47 TEX50 TEX52 TFAM TFAP2D TGM1 TIGD4 TKTL1 TKTL2 TLCD3A TLCD3B TLE7 TMC5 TMC7 TMCO2 TMCO5A TMEM108 TMEM114 TMEM132C TMEM190 TMEM202 TMEM210 TMEM212 TMEM217 TMEM225 TMEM232 TMEM239 TMEM247 TMEM269 TMEM270 TMEM81 TMEM89 TMIE TMIGD3 TMPRSS13 TMPRSS15 TNKS TNP1 TNP2 TOPAZ1 TP53TG5 TPD52L3 TPGS2 TPPP2 TRA TRB TRIM13 TRIM17 TRIM24 TRIM36 TRIM42 TRIM49 TRIM50 TRIM59 TRIM66 TRIM69 TRIM71 TRIML1 TRIML2 TRPM1 TRPV1 TSACC TSGA10 TSGA10IP TSGA13 TSHR TSKS TSNAXIP1 TSPAN16 TSPAN19 TSPAN8 TSPEAR TSPYL6 TSSK1B TSSK2 TSSK3 TSSK4 TSSK6 TTC12 TTC16 TTC23L TTC24 TTC29 TTC6 TTLL10 TTLL11 TTLL2 TTLL5 TTLL6 TTLL8 TTLL9 TUBA3E TULP2 TULP4 TXNDC8 TYR UBE2U UBL4B UBQLN3 UBQLNL UBXN10 UBXN11 UBXN6 UPK2 USH2A USP26 USP44 USP49 USP50 UTF1 VAX2 VRK3 VSIG1 VSX1 VWA3A VWA3B VWA5B1 WBP2NL WDPCP WDR38 WDR62 WDR64 WDR87 WDR88 WDR93 WEE2 WFDC10A WFDC11 WFDC3 WFDC5 WNT10B WNT3 WNT6 XKR9 XRRA1 YBX2 YPEL1 ZAN ZBBX ZBTB3 ZBTB32 ZBTB37 ZC2HC1B ZC2HC1C ZCCHC12 ZCCHC13 ZCWPW1 ZDHHC12 ZDHHC19 ZFAND4 ZFR2 ZGLP1 ZIC4 ZMYND10 ZMYND12 ZNF18 ZNF280C ZNF438 ZNF451 ZNF541 ZNF597 ZNF683 ZNF783 ZNF789 ZNF804B ZNHIT2 ZNRF4 ZPBP ZPBP2 ZSCAN2 ZSCAN20 ZSWIM2 ZSWIM7 ZYG11A
Column: pone.0216475.s003.csv--Testis
Caption: of the TSGs is given in Table 2 (for a list of TSGs see **S1 Table**)  Lists of tissue-specific genes.(CSV)  Click here for additional data file

Paper: PMC6522001
